Paper: PMC7212590
Source: Rummagene, which extracts columns of genes from supplementary tables. Genes are given as human symbols even where the study used another organism, and not in the table's order.

Column: 13046_2020_1588_MOESM3_ESM.doc-2-Reagent
Caption: and one mock control (MC) with only transfection reagents. Three CDC25C transfection sequences including **1**  Additional file 3: Supplementary tables
Genes (7): CDC25C, CDK1, CHEK1, CHEK2, GAPDH, PLK1, TP53
